Gene lists read by software from the paper's tables and supplementary files (Rummagene). Names were converted to human gene symbols, whatever the organism studied; row order is not kept.

Genes (27): IL13 CPAP ADH1B DMD FOXP2 AGT MC1R DRD4 CYP3A5 MMP3 CAPN10 MAOA NAT2 CDK5RAP2 IL4 SLC24A5 TRPV6 CASP12 FGFR2 ASPM LCT HBB CCR5 HFE G6PD MCPH1 TTLL6
Column: rstb20090219.nxml--gene
Caption: **Table 2**  Candidate genes, the tests used to identify selection and GWSSs that found them. (The candidate genes with any evidence of selection found by genome scan are in bold. n.a., not applicable.)FYAGTASPMLCTCAPN10CCR5ADH1BIL13IL4HFETRPV6CYP3A5FOXP2MCPH1NAT2CDK5RAP2FGFR2DRD4HBBMMP3CASP12P1CENPJSLC24A5MC1RTTL.6DMDCD40LG (TNFSF5)FIXG6PDMAOA

Paper: PMC2842710
